Paper: PMC8426239
Source: Rummagene, which extracts columns of genes from supplementary tables. Genes are given as human symbols even where the study used another organism, and not in the table's order.

Column: 412_2021_Article_757.nxml--Domains
Caption: so-called linear elements (LinEs), an electron-dense filamentous structure revealed by EM (Bahler et al. **1**)  Summary of protein components of chromosome axis and LinEs in S. pombe during meiotic prophaseIRR1, SCC3SMC3SMC1RAD61Coiled-coil(760–782) aHORMA (17–127)MEK1SMT3SIZ1, NFI1REC114MEI4
Genes (6): MAP2K1, MEI4, REC114, SMC1A, SMC3, SUMO1

Column: 412_2021_Article_757.nxml--Orthologs
Genes (7): ADARB1, MEI4, REC114, REC8, SMC1A, SMC3, WAPL
